Paper: PMC12580880 (part 4 of 20)
Source: Rummagene, which extracts columns of genes from supplementary tables. Genes are given as human symbols even where the study used another organism, and not in the table's order.

Column: CAS-116-3066-s010.xlsx-Prostate_down-Prostate_M_1902
Genes (24): AFAP1 AGPAT5 ALKBH6 CCDC138 CTTNBP2NL FCSK FGF2 GLS HDDC3 IL6ST KIRREL1 NFKBIL1 NUMB OGFOD2 PALM2AKAP2 PIDD1 POLL RNF169 RPP25L SMC1B SMUG1 TOR1A TXN2 ZNF76

Column: CAS-116-3066-s010.xlsx-Prostate_down-Prostate_M_282
Genes (67): ACP5 ADAMTS16 AFMID ANKS1A ARHGAP40 ARMC8 CDKN2D CFAP119 CHMP4C CLDN34 CLEC18C CMTR2 CYFIP2 CYP2C8 DERL3 DTNB EFNA3 EFNA4 ERICH2 ESD EXOSC9 FAM110A FBN3 FHDC1 FRAT2 GAPVD1 GPRIN2 GSTO2 HSH2D JMJD7 KCNAB3 KDM5D KLC1 KRT14 LPAR2 LRFN1 LRGUK LRRC8E MARVELD3 MCTP2 MZB1 NEK8 NPIPB15 PAFAH1B1 PLEKHG4B POLR2A PRKCZ PSD4 RAP1GAP2 RDH14 RPS6KA1 RTN4RL1 SEL1L3 SHROOM2 SLC25A10 SLC37A4 SNX29 STAP2 STXBP2 SYT17 TESMIN TMEM108 TMEM41B TP53I11 TRIB3 VAMP8 YTHDC2

Column: CAS-116-3066-s010.xlsx-Prostate_down-Prostate_M_47
Genes (149): ANAPC11 ASB7 ATP5MF ATP5MJ ATPAF2 AURKAIP1 BABAM1 BCKDK BOLA3 C19orf53 C1orf56 CCNQ CHCHD1 CHCHD10 CHCHD2 CHMP2A CNTRL COMMD1 COPS9 COX14 COX4I1 COX5B COX6A1 COX6B1 COX7A2 COX8A CUTA DCTN3 DDRGK1 DNPH1 DPCD DPM3 ECI1 ELOB ENDOG EXOSC7 FIS1 FUT4 GADD45GIP1 GCHFR GPX4 HINT1 IMMP1L IMPDH2 ISCA2 KGD4 LAMTOR5 MEA1 MECR MGAT5 MICOS13 MIF MLF2 MLXIPL MORN2 MPLKIP MRPL14 MRPL34 MRPL36 MRPL40 MRPL51 MRPL52 MRPL53 MRPL57 MRPS24 MRTFB MTLN NAA38 NAXE NDUFA13 NDUFA2 NDUFA3 NDUFA8 NDUFAF3 NDUFAF8 NDUFB10 NDUFB11 NDUFB3 NDUFB7 NDUFC1 NDUFC2 NDUFS6 NDUFS8 NDUFV3 NENF OST4 PARK7 PCBD1 PCDH11X PFDN1 PHB2 PHPT1 POLR2F POLR2I POLR2J POLR2L PPDPF PPIH PRDX2 PSMB7 PSMD8 RFXANK RNASEK RNF5 ROMO1 RPL13 RPL18 RPL28 RPL36 RPL41 RPL8 RPLP0 RPS15 RPS19 RPS2 RPS28 RPSA SERF2 SERINC4 SLC14A2 SMDT1 SMIM26 SNRPD3 SOD1 SPATA1 SRP14 TALDO1 TBC1D7 TIMM17B TLR1 TMA7 TMEM14B TMEM14C TMEM205 TMEM223 TMEM256 TMEM258 TOMM6 TRMT112 TZMP1 UBL5 UQCC3 UQCR10 UQCR11 UXT WDR83OS ZCCHC17 ZNF322 ZNF585B

Column: CAS-116-3066-s010.xlsx-Prostate_down-Prostate_M_653
Genes (38): ACADVL AKAP17A ARFGAP1 ATP13A1 B3GALNT1 BCL2L12 BLOC1S5 CDKL2 CEP295NL CNIH2 DDX39A DDX41 DDX56 DNAJB7 DPH1 FAM220A GAK HPF1 HUS1B KLHDC4 NPFF POFUT2 QTRT1 SAFB SELENOO SRRT TBC1D10A TFIP11 TOR1AIP1 TUBB1 TYK2 VPS16 WDR55 ZBTB17 ZGPAT ZNF276 ZNF317 ZNF653

Column: CAS-116-3066-s010.xlsx-Prostate_down-Prostate_M_662
Genes (29): AGAP6 ATAD3C CC2D1B CD2BP2 CSRNP3 CTRL DDX39B ETV1 GORASP1 GPAT4 GRIPAP1 KIF13A LIPA MGAT5B MIIP MYO1H NFIA NPIPB3 NPIPB5 PTPN14 RFC2 RMDN2 SMARCA2 SPRY4 TMEM138 TNRC6B UBE4B UBN1 ZNF598

Column: CAS-116-3066-s010.xlsx-Prostate_down-Prostate_M_694
Genes (57): ADCK5 AGER AQP10 ATG9A BPNT2 BRAT1 BTBD2 C1GALT1C1 CALML6 CCDC159 CCDC61 CCHCR1 CRTC1 CXXC1 DALRD3 DCP1A DCST1 DCST2 DENND6B DLX4 DNAL1 FAM229A FNDC11 GGA1 GIGYF1 GLI4 GP1BB HDAC10 ICE1 IDUA INO80D IRF3 KIFC2 KLHL4 LRRC56 LRRC61 LTC4S MAGEA8 MAP2K7 MOK MZF1 NTN5 OCM P4HTM RAD9A REX1BD RIF1 RUFY4 SUGP1 TNFRSF14 TUBGCP6 USP34 WDR82 ZNF133 ZNF19 ZNF205 ZNF688

Column: CAS-116-3066-s010.xlsx-Prostate_down-Prostate_M_743
Genes (50): ACOX1 AFDN AGA ANKRD65 ATP8B1 BLOC1S6 C1orf226 CD9 CSGALNACT1 CSTF1 CTBS DDB2 DNAJC9 DPY19L3 ERLEC1 ERVH48-1 FAT1 FLT3LG FUCA1 HACD2 IFT57 MT-ND6 MTHFD2L MYH15 NOS1AP POLH RAB27A RAB29 RNF207 RPRD1A SARAF SETD7 SH3RF1 SLC25A16 SLC31A1 SLC39A6 SOAT1 SPINK8 TAC1 TBC1D22A TGFBRAP1 TMEM39B TMEM59 TRIM32 TRNT1 TSPYL1 USP14 ZNF417 ZNF587 ZNF880

Column: CAS-116-3066-s010.xlsx-Prostate_down-Prostate_M_767
Genes (64): ABCB10 ABCD2 ADAT3 AKAP19 ATP13A2 ATP6V0C B3GAT3 B4GALT7 BCAP31 C9orf40 CASP8AP2 CDC23 CLPTM1 CNPY2 COASY CREG1 CWF19L2 DDX49 DOHH DPM2 EIF2B5 FOXN3 GFUS GMPPB HERPUD2 HGH1 JTB KCNQ5 KLF12 LRRCC1 MAPRE2 MBD5 MLLT10 MPHOSPH8 NADK NFATC2 NMT2 NPEPPS NUP133 PAQR8 PEMT PLAAT5 POLR3H PPP1R16A PSIP1 RBM41 RNF38 RYK SAMTOR SELENOH SMARCE1 SNORC SPIN4 STX7 SURF2 TAF1 TCFL5 TMEM186 TMEM208 TPRN TRADD TUFM YDJC ZNF883

Column: CAS-116-3066-s010.xlsx-Prostate_down-Prostate_M_855
Genes (27): ACER1 ADCY1 ANPEP ARG2 C1orf87 CBS CHRNA2 CPE DHRS7 DPYS ELFN2 FOXA2 GLUD1 KDELR1 LRRC9 NIPAL3 PLG RDH11 RDH12 RTN1 SCGN SLC7A4 SPATA13 STEAP1 SUMF2 TDRD5 TMEM132D

Column: CAS-116-3066-s010.xlsx-Prostate_down-Prostate_M_91
Genes (228): ADGRG2 AGTRAP AK7 ALDH1A3 ALOX12B AMIGO2 ANKRD24 ANKRD34B ANOS1 ANXA3 AOC1 APOF ARL9 ARSD ASTN2 ATP10B ATP2C1 ATP6AP1 AUH BCAM BEX1 BMPR1B BNIP3 BSCL2 BTBD10 BTN2A1 BTNL8 C17orf107 C19orf81 C1orf115 CACNG4 CATSPERD CCDC125 CCDC93 CCM2 CCNP CD177 CDC42EP5 CDH12 CERS4 CFAP69 CFAP74 CHKA CITED2 CLN3 CLUL1 CNMD CNTNAP2 CREB3L4 CST1 CTNND2 DCAF17 DCDC1 DCXR DDT DGKZ DNAH1 DNAH7 DNAH9 DNMBP EGF EGFL6 EHMT1 EPHA10 EPHA5 ERCC3 FAM47C FAM47E FASN FBXL8 FBXO25 FRAS1 FTCD GABRB3 GABRG3 GBA1 GCAT GCNT1 GCNT4 GCSAML GIT2 GK5 GMPR GNG4 GNMT GOLM1 GPR158 GREB1 GUCY1A1 H2AJ HELLS HERPUD1 HID1 HMG20B HOXD1 HSF4 HSPB1 INPP4A INSM1 ITIH6 KANSL3 KCNH6 KCNJ6 LAMB1 LDLRAD1 LRRC4 MARCHF11 MCCC2 MCM6 MKRN2 MPRIP MRPL41 MRPS6 MTAP MYRF MZT2A MZT2B NAT1 NECTIN3 NHS NKAIN1 NOL3 NOL4L NPY NSMAF NSMCE1 NSUN6 NTSR1 NWD1 OFD1 OR2C3 OR2L13 OR2T33 OR2T8 OR2W3 OS9 P2RX4 PABPN1L PAH PAK1IP1 PAOX PASK PC PCED1B PCSK1N PDCD7 PDE11A PHF21B PHF8 PICK1 PIGH PKNOX1 PLA2G2A PLBD1 PLPP5 PODXL2 POLR2G PPM1E PSMC3IP PTPRN2 RAC3 REEP6 RGL2 RGSL1 RHBDL1 RIBC2 RLN1 RLN2 RNF113B RNF34 ROBO1 RPS4Y2 RSBN1L SAG SECISBP2L SERHL2 SFTPA2 SFXN2 SH3PXD2A SKIC8 SLC13A3 SLC23A1 SLC25A37 SLC5A3 SLC5A8 SMCO4 SMIM14 SMIM24 SOWAHC SPAG6 SPATC1L SPCS1 SRARP STXBP6 STYXL1 SYT14 TAF1A TEX29 TFPT TIGD6 TLE4 TMCC2 TMCO6 TMEFF1 TMEM86A TMSB15A TOM1L1 TRIM16 TRIM58 TRNP1 TSPYL5 TTC13 TTC9C TTR TUT7 TXNRD2 UBA5 UBN2 VTI1B YIPF1 ZDHHC14 ZFR2 ZNF652 ZNF697 ZNF875 ZNHIT6 ZNRF3 ZSCAN10

Column: CAS-116-3066-s010.xlsx-Prostate_down-Prostate_M_99
Genes (64): ACBD6 ACOX1 AFDN AGA ANKRD65 ATP8B1 BLOC1S6 C1orf226 CD9 CEP85 CHRNB4 CSGALNACT1 CSTF1 CTBS DDB2 DNAJC9 DPY19L3 ERLEC1 ERVH48-1 FAABTP FAT1 FDXR FLT3LG FUCA1 GAREM1 HACD2 IFT57 ITGB3BP MT-ND6 MTHFD2L MYH15 NOS1AP OTUD5 PANK1 POLH RAB27A RAB29 RNF207 RPRD1A SARAF SETD7 SH3RF1 SLC25A16 SLC31A1 SLC39A6 SOAT1 SPINK8 STN1 TAC1 TBC1D22A TFB1M TGFBRAP1 TM7SF3 TMEM39B TMEM59 TRIM32 TRNT1 TSPYL1 USP14 WFDC12 XPC ZNF417 ZNF587 ZNF880

Column: CAS-116-3066-s010.xlsx-Breast_up-Breast_M_1002
Genes (63): ADGRG6 AKT3 ARL15 ATRX AXL BAZ2B BLTP1 C3orf70 CD109 CEP85L CLSTN2 DNAAF5 ELOF1 ENTPD3 EPHA3 ERCC6L2 FCHSD2 FHL5 FYCO1 GGA1 GNB1L HCFC2 HDAC3 HSD17B11 IQGAP1 JAG1 KCNAB1 LPP LRRC47 MAP1B MAP3K20 MPDZ MTG2 NCOA1 NSUN5 PKD2 PSD PTK2 RAB11FIP2 RCE1 RGS6 RIMOC1 RING1 RMND5B ROCK1 RUSF1 SEC62 SLC30A4 SLC9A6 SPTA1 SRSF6 STAG1 TBC1D1 TELO2 TMEM203 TRIM38 TRPM7 TYSND1 UTRN VPS13C WDFY3 WDR73 ZNF449

Column: CAS-116-3066-s010.xlsx-Breast_up-Breast_M_1003
Genes (13): ANGPT1 CAV1 CAV2 CFL2 CNTN3 KDM2B LIN7A MBNL1 MMP28 PARD3B SKA2 SPECC1 VAMP3

Column: CAS-116-3066-s010.xlsx-Breast_up-Breast_M_1075
Genes (87): ALKBH4 ANKRD34A ANKRD39 AZIN1 BICD2 BLOC1S6 C12orf76 CAB39 CCDC9B CDPF1 CDV3 CEBPG CHRAC1 COQ8B CRK CYP2R1 DDX3X DEGS1 DENND5A DERL1 DMAP1 EID2B EIF4G2 ENPP4 EPAS1 EPS8 FAM20B FDXR FYTTD1 GID4 GNB1 HAPSTR1 HIPK3 HOXA9 HSD11B1L IL13RA1 IL1R1 JAK1 KAT6A LATS2 LONRF3 MAN2A1 MAP2K1 MAPK1 MINK1 MOSMO MTMR12 NCKAP1 NOSTRIN NPRL2 OGFOD2 OSBPL7 OSGEP OXSR1 PAK2 PAPOLA PCYOX1L PDCD6IP PDZD8 PIK3C2A PINLYP PLD2 PLEKHH3 PRKAR2A PTP4A2 PTPN12 REEP3 RHOA SMAP1 SNAP47 SPCS3 STX12 STX1B TAB1 TAF5L TLR4 TMED5 TSPAN6 UBQLN1 UBR1 USP12 USP15 WNK1 WWC2 XAGE3 XYLT2 ZNF205

Column: CAS-116-3066-s010.xlsx-Breast_up-Breast_M_1079
Genes (75): ADCK2 AGTPBP1 ARHGAP29 ATAD2B C19orf73 CCDC50 CCNY CDC42 CLCN5 CLOCK COMMD3 DALRD3 DHRS1 DLG1 DNAL4 EIF2AK4 EIF4G3 FCSK FERMT2 FNDC3B FNIP2 FOXJ3 GRPEL2 HELZ IFNGR1 IFT20 IMMP1L IQCC ITGB1 KCTD20 KLF3 LANCL3 LBR LPGAT1 MAN1A2 MEAK7 MED1 MIA3 MIEF2 MRI1 NANOS3 NCOR1 NFYC NMRAL1 PAG1 PBRM1 PCNX1 PHF20L1 PICALM PLEKHA1 PPFIA3 PPOX PRRG1 PSRC1 RAB3GAP2 RBMS3 RC3H2 REV3L RGPD8 RHBDL1 RPL39L SBF2 SCAF11 SESN2 SPAG9 TAOK1 TGFBR2 TGFBR3L TRIM46 UBA2 XPR1 YBEY ZNF770 ZNF821 ZP3

Column: CAS-116-3066-s010.xlsx-Breast_up-Breast_M_1092
Genes (52): AK3 ANKRD12 ANKRD13C ARFGEF1 ARPP19 ATP11B ATP6V1C1 C15orf62 CAST CLIP1 DDX46 DESI2 DNAAF8 ELK4 FBXO11 FBXO30 FBXW11 FST GAB2 HIPK1 ITCH KIF5B MED13 MMGT1 MPND OSBPL8 OSGIN2 PIK3CA PMVK RAB22A RAB5A RABGEF1 RANBP9 RB1CC1 SAMD8 SESTD1 SETD4 SLC49A3 SLK STAM TGOLN2 THOC2 TMEM219 UBE2H USP3 USP38 USP47 USP8 WDR82 WWP1 ZNF451 ZNF654

Column: CAS-116-3066-s010.xlsx-Breast_up-Breast_M_11
Genes (637): AADAC AADACL3 ABCB11 ABCC9 ABHD6 ABTB2 ACACB ACADL ACADM ACOT13 ACP2 ACSL1 ACSS3 ACVRL1 ACYP2 ADAM19 ADAMTS12 ADAMTS14 ADAMTS15 ADAMTS19 ADAMTS2 ADGRB2 ADGRB3 ADGRG2 ADGRG4 ADH1A ADH1B ADH6 ADIPOQ ADRA1B ADRA2A ADRB1 ADRB2 AGL AGMO AGPAT3 AIF1L ALDH1A3 ALDH1L1 ALDH2 ALDH3A2 AMZ2 ANGPTL2 ANGPTL4 ANKEF1 ANKRD40 ANKRD44 ANKRD46 ANKRD49 ANKS6 ANO3 ANO4 ANO6 AOX1 AP3S2 AP5B1 APOB APOL3 APOL6 APPBP2 AQP3 AQP7 ARG2 ARHGEF6 ARL9 ARRDC1 ASAH1 ASPH ATP8B4 ATRN AVP BARX1 BCAP31 BCAR1 BCL2 BEGAIN BEND6 BHMT BHMT2 BMPER BNIP3 BPGM BTNL9 C2CD2 C2CD4A C2CD4C C6 CA4 CACNA2D1 CACNA2D4 CADM1 CALCRL CAT CBARP CBFA2T3 CBY3 CCDC18 CCDC3 CCDC69 CCDC77 CCDC80 CCDC91 CCL13 CCND2 CCNDBP1 CD248 CD300LG CD320 CD36 CD82 CD83 CD99L2 CDC42EP1 CDH20 CDO1 CEP170 CEP70 CERT1 CES1 CES2 CHAC1 CHST12 CIB2 CIDEA CIDEC CLHC1 CNRIP1 CNTFR COL15A1 COL1A1 COL1A2 COL3A1 COL4A1 COL4A2 COL5A1 COL5A2 COL6A6 COPZ2 COX7A1 CPNE2 CPXM1 CRACD CREB3L1 CREBL2 CRIP2 CRY2 CRYAB CSNK2A2 CTBP2 CTSA CTSC CXCL1 CXCL2 CXCL3 CXCL5 CYP26B1 CYP4B1 CYSLTR2 CYSTM1 DAAM1 DAP DAPK2 DARS2 DCAF6 DCBLD1 DCBLD2 DCUN1D3 DDHD1 DECR1 DENND10 DEPDC4 DIO3 DIP2C DIPK1A DIS3L DKK4 DLD DMGDH DNMBP DOCK11 DPP8 DRAM2 DTX4 DUSP14 DUSP3 DYRK2 DYRK4 ECE1 ECI2 EFEMP2 EFNB1 EHHADH EIF4E3 EIF4EBP1 EIF4EBP2 EPDR1 EPHX1 ERAP1 ERN2 ETHE1 EYS FABP4 FABP5 FAM107B FAM120AOS FAM120C FAM149A FAM171A1 FAM234A FAM24B FAM43B FBXL17 FBXL5 FBXO17 FBXO5 FCN3 FGF12 FGFBP2 FGFRL1 FHL1 FITM2 FKBP10 FKBP9 FMO2 FNDC11 FOXL2 FOXL2NB FOXN4 FRAT1 FRAT2 FRMD1 FUT1 FUT8 FYN FZD4 FZD5 GALNT15 GALNT16 GAREM1 GATA6 GBP2 GCOM1 GGT5 GHITM GHR GIPC3 GIPR GJA5 GLDN GLP2R GLTP GLUD2 GNAI1 GNAT3 GNG2 GOLGA8H GOLGA8K GOLGA8M GOLGA8S GORAB GPATCH11 GPBAR1 GPIHBP1 GPR173 GPX3 GPX7 GRAMD1B GRINA GUCD1 GYPE GYS2 HACD2 HAGH HAL HAPLN3 HECW2 HIC2 HMBOX1 HMCN1 HNMT HORMAD2 HPCAL1 HSD11B1 HSD3B7 HSDL2 HSPB2 HSPB6 HSPB7 IARS2 IER3 IGFLR1 IL10RB IL4I1 INPP5B IQCB1 IRF1 IRF8 ITGB1BP1 ITGB5 ITIH5 ITSN1 IZUMO1 JHY KCNA1 KCNB1 KCNB2 KCNJ8 KDELR3 KIAA0408 KIF17 KIFBP KIFC3 KRT77 L3MBTL4 LACTB2 LAMA4 LASP1 LGALS1 LGALS3BP LHCGR LIF LIMA1 LIMCH1 LIPE LMNA LMO3 LMO4 LNPEP LNPK LOXL2 LPL LRP1 LRP5 LRRC23 LRRC3 LTAP1 LVRN LY6E MAB21L3 MAGED1 MAN2A2 MAN2C1 MANSC1 MAOA MAP2K3 MAP3K14 MAP7D3 MAPDA MAPK10 MAPRE3 MARK1 MAST2 MATN4 MBD2 MC1R MDFIC MGLL MGST3 MID1IP1 MIER2 MINDY4 MISO1 MKNK2 MMD MME MMP23B MOCOS MOCS2 MOXD1 MRC2 MRFAP1L1 MROH8 MSC MSLN MTARC1 MTFMT MTIF3 MTSS2 MXRA8 MYCBP2 MYO16 MYZAP NAA11 NAALAD2 NCAM1 NCKIPSD NDN NDUFB5 NDUFS1 NEK7 NFKB2 NFKBIE NHERF2 NHLRC2 NID2 NIPSNAP2 NIPSNAP3A NMRK1 NMT2 NNT NOTCH4 NOX4 NPDC1 NPIPB7 NPR1 NQO1 NR1H3 NSDHL NWD2 ODAD3 OSBPL1A OXT P2RX6 PABPN1L PACRGL PALM PALMD PARVA PCDH9 PCDHAC1 PCDHAC2 PCED1B PCOLCE PCOLCE2 PDE1B PDE3A PDE3B PDE8A PDE8B PDZD2 PEAK3 PELO PENK PEX5 PFKFB3 PHETA2 PHLDB2 PICK1 PIGP PIGS PIR PISD PITX2 PLA2G2A PLA2G4A PLAGL1 PLBD2 PM20D2 PNMA1 POFUT1 POSTN POU6F2 PPARG PPIC PPP2R5A PRICKLE2 PRKAR2B PRPH2 PRR16 PRXL2A PSG3 PSMD8 PTPRS PXDN QTMAN RAB40C RAD1 RARRES2 RASSF4 RBPJ RELB RGCC RGMB RGS17 RGS22 RGS4 RHOBTB3 RHOQ RILP RMDN1 RND2 RNF125 RNF14 RNF222 RNF41 RNF8 RPAP1 RPAP3 RPP30 RRAGC RSRC1 RTCA RTL1 RUMY1 RUMY2 S1PR4 SAAL1 SAMHD1 SCARB1 SCN4A SCP2 SDHC SDHD SEMA3G SEPTIN11 SEPTIN4 SETD7 SETD9 SH2D7 SH3KBP1 SH3PXD2A SHB SHOX SIM1 SIRT5 SLAIN1 SLC10A5 SLC12A7 SLC13A3 SLC15A5 SLC19A3 SLC1A3 SLC22A11 SLC22A4 SLC25A16 SLC29A2 SLC2A4 SLC67A2 SLC6A8 SLC7A5 SLC7A6 SLC7A6OS SMOC1 SMYD4 SNCG SNN SNX2 SORCS2 SORT1 SOS1 SOX5 SPAAR SPARC SPATA9 SPON2 SPRY4 SRGAP2 SRGAP2B SRGAP2C SRPX2 ST3GAL3 ST6GALNAC6 STK39 STX7 SUCLG2 SYCP1 SYN2 SYNC SYNE3 SYNJ2 SYNRG SYTL4 TBC1D12 TBC1D22B TBX15 TBXA2R TCF15 TEDC1 THY1 TIFA TIGD1 TIMP4 TK2 TLE2 TLE5 TLE6 TLN2 TMEM100 TMEM126B TMEM132C TMEM170B TMEM217 TMEM230 TMEM231 TMEM245 TMEM268 TMEM37 TMEM53 TMT1A TNFAIP8 TNFRSF21 TNFRSF4 TNIP3 TNMD TNNT3 TOGARAM2 TPRG1L TRABD2A TRAPPC3L TRARG1 TRHDE TRIM71 TRPA1 TSHR TTLL10 TTPA TUBA8 TULP2 TXNL4B UCHL1 UQCRC2 USP18 USP33 VDAC2 VIM VLDLR VSTM4 VWA1 WASF3 WFIKKN1 WNT2 WRNIP1 XXYLT1 YEATS4 ZBED3 ZCCHC24 ZCRB1 ZEB2 ZNF544 ZNF551 ZNF664 ZNF713 ZNF726 ZNF738 ZNF77 ZSWIM2 ZYG11B

Column: CAS-116-3066-s010.xlsx-Breast_up-Breast_M_1199
Genes (16): AKR1C1 AKR1C2 AKR1C3 ASS1 CALB2 EGFL6 G0S2 GPD1 LEP LGALS12 PCK1 PLIN4 PPP1R1A RBP4 SLC22A12 URAD

Column: CAS-116-3066-s010.xlsx-Breast_up-Breast_M_1209
Genes (21): ADIRF ANXA6 AOC3 ATP2B4 C14orf180 CAMK1 CSPG4 EEPD1 ERV3-1 HOXB8 HOXC8 ITGA7 LCA5L MAPK11 PALM2AKAP2 PCDHGC5 PKDCC RBPMS2 RRAS SYPL2 ZNF117

Column: CAS-116-3066-s010.xlsx-Breast_up-Breast_M_1274
Genes (7): CCL7 CTSB CTSD CTSZ PI4K2A PLA2G15 SIGLEC7

Column: CAS-116-3066-s010.xlsx-Breast_up-Breast_M_1275
Genes (88): ADAMDEC1 ADAP2 ADCY7 ALOX5AP AMPD3 ARHGAP30 ARHGAP4 ARRDC5 C1QC C3AR1 CASS4 CD180 CD33 CD53 CD84 CD86 CLEC12A CLEC12B CLEC7A CNEP1R1 CTSS DOK2 DOK3 DPEP2 FAM78A FCRL3 FERMT3 FGD2 FPR3 GPR132 GPRIN3 HAVCR2 HORMAD1 IKZF1 IL10RA IL12RB1 IRF5 ITGAD ITGAM ITGB2 KBTBD8 KCNAB2 KCNJ1 LAPTM5 LGALS9 LILRA1 LILRA2 LILRB4 MAN2B1 MNDA MPP1 MSR1 MYO1F MYO7A MYO9B NCF2 NCKAP1L NFAM1 PARP15 PIK3R5 PLA2G7 PTK2B PTPRE PTPRO RASGRP4 RENBP RIN3 RUBCNL SCIMP SIGLEC11 SLAMF6 SLC18B1 SLC37A2 TBXAS1 TFEC THEMIS2 TLR8 TMEM150B TNFSF8 TTC7A TXK TYROBP VENTX VNN2 WAS WDFY4 ZC3H12D ZNF804A

Column: CAS-116-3066-s010.xlsx-Breast_up-Breast_M_1280
Genes (39): ARHGAP45 BIN2 BTK CALHM6 CD14 CD163L1 CD28 CD37 CYTH4 DOCK2 EVI2A EVI2B FMNL1 FYB1 IL18 INPP5D KCNQ1 KLHL6 LPXN LST1 NCF4 PARVG PIK3CG PLCB2 PRKCB PRSS36 PSTPIP1 RNASE6 SELPLG SLAMF8 SLC39A12 SLC7A7 SNX20 STK4 TASL TLR1 TLR6 TMC8 VAV1

Column: CAS-116-3066-s010.xlsx-Breast_up-Breast_M_1287
Genes (11): ATP6V0D2 CD52 CHIT1 DCSTAMP DNASE2B DOCK3 MMP9 SLAMF9 SPP1 ST18 TM4SF19

Column: CAS-116-3066-s010.xlsx-Breast_up-Breast_M_1290
Genes (26): ACVRL1 ADGRG2 ADH1B ADIPOQ AQP7 CAT CCDC69 CIDEA CIDEC CYP26B1 GIPR LHCGR LIPE LPL LVRN MYO16 NPR1 NWD2 PCOLCE2 PFKFB3 SLC15A5 SLC19A3 SNN ST6GALNAC6 TRARG1 TRHDE

Column: CAS-116-3066-s010.xlsx-Breast_up-Breast_M_1309
Genes (12): AADACL3 CES1 CRYAB EPDR1 MSC NQO1 P2RX6 PLA2G4A RGMB SNCG SYNC UCHL1

Column: CAS-116-3066-s010.xlsx-Breast_up-Breast_M_142
Genes (56): AMOT AP1M1 AP2A1 ARID3A BTC CDC23 CNOT12 CTDSPL CTSL DLGAP4 DYNC2LI1 EPHB4 F5 FADS3 FGF18 FNDC4 FSTL3 GALNT2 GCKR GK GLRX GMPR2 GPR19 HP HSPB8 KBTBD3 LBP LRRN4CL METRNL MOB3A MSX1 NACC2 NIPAL3 NMNAT3 NUMBL PANX1 PHYHIPL PLEKHO2 PPP1R13B RCAN3 RNF149 SERPINB2 SGMS2 SOCS1 SPAG16 TMEM128 TPD52L2 TRIP10 TTC21A UGDH VASN WBP1L WDSUB1 ZNF568 ZNF586 ZNF836

Column: CAS-116-3066-s010.xlsx-Breast_up-Breast_M_1453
Genes (12): ATG13 ATOH8 BDNF BHLHE41 CNR1 GPATCH2 HAPLN2 IL12A KCNH4 KLF13 RPS6KA2 TNS2

Column: CAS-116-3066-s010.xlsx-Breast_up-Breast_M_146
Genes (31): ADGRE5 ANKRA2 ARPC1B BMERB1 CAVIN3 CCL18 CD99 CENPC CFD CITED2 CLEC3B COLGALT1 DAW1 DPT ELANE GLIPR2 MACROD2 PLA2G5 PLAC9 PLOD3 RAB13 S100A10 SERPINH1 SFMBT1 SH3BGRL3 SNX21 SOD3 SPOCD1 TAX1BP3 TGFB1 TSPAN4

Column: CAS-116-3066-s010.xlsx-Breast_up-Breast_M_1626
Genes (20): ADGRG2 ADH1B ADIPOQ AQP7 CAT CCDC69 CIDEA CIDEC CYP26B1 LHCGR LIPE LPL LVRN MYO16 NWD2 PCOLCE2 PFKFB3 SLC19A3 TRARG1 TRHDE

Column: CAS-116-3066-s010.xlsx-Breast_up-Breast_M_182
Genes (157): ADAMTS10 ADORA3 AKR1B1 ALDH3B1 AP2A2 ARHGAP22 ASGR2 BCAT1 BEST1 C1QA C1QB C1orf162 C2 C5AR1 C5orf58 CCDC141 CCL24 CCL7 CCR1 CD163 CD209 CD300C CD4 CD68 CD72 CEACAM4 CFP CHST13 CIROZ CLEC10A CLEC4E CLEC4G CMKLR1 CPVL CR1 CREG1 CSF1R CTSB CTSD CTSZ DHRS9 DHX32 EBI3 EMB F13A1 FAM177B FCER1G FCER2 FCGR2A FCGR2B FCGR2C FCGRT FLT3 FMN1 FOLR2 FTH1 GFRA2 GLB1 GLIPR1 GLMP GPR183 GPR34 GPR84 GRN HCLS1 HEXA HK3 HMOX1 HPSE HS3ST2 HSPA6 HSPBAP1 IFFO1 IGSF6 IL10 IL12RB2 IL2RA INSM1 INTS12 KCNJ5 KICS2 LAMP1 LCP2 LGI2 LGMN LILRA6 LILRB2 LILRB3 LILRB5 LMO1 LOXL3 LYVE1 M1AP MAP3K13 MARCO MEFV MFSD1 MICAL1 MPEG1 MRC1 MS4A4A MS4A4E MS4A6A MS4A6E NAA35 NBPF8 NBPF9 NCF1 NCSTN NEURL2 NLRC4 NLRP12 NLRP3 NOD2 NPC2 NXF3 OS9 OSM OTOA OTULINL P2RY13 PDE4DIP PI4K2A PKD1L3 PLA2G15 PLD3 PLTP PSAP PTGS1 RAB42 RAP2B RGL1 RNASE1 SAMSN1 SCN9A SDS SFXN3 SIGLEC1 SIGLEC14 SIGLEC7 SIGLEC9 SIRPB2 SLA SLC15A3 SLC16A10 SLC22A15 SLC27A3 SLCO2B1 SMAP2 SPATA25 STAB1 TIMD4 TMEM236 TPP1 TREM1 TRIM50 VSIG4

Column: CAS-116-3066-s010.xlsx-Breast_up-Breast_M_183
Genes (277): ACP5 ADA2 ADAM8 ADAMDEC1 ADAP2 ADCY7 ADGRE3 AIF1 ALOX5AP AMPD3 ANGEL1 AOAH AP1B1 APOBEC3A APOBR AQP9 ARHGAP30 ARHGAP4 ARHGAP45 ARHGAP9 ARRB2 ARRDC5 ATP6V0D2 BCL2A1 BIN2 BRI3 BTK C19orf38 C1QC C3AR1 CALHM6 CASS4 CATSPER1 CCDC200 CD14 CD163L1 CD180 CD200R1 CD28 CD300A CD300LB CD300LF CD33 CD37 CD52 CD53 CD84 CD86 CEACAM3 CHIT1 CLEC12A CLEC12B CLEC1B CLEC4A CLEC7A CLECL1 CNEP1R1 COL22A1 CORO1A CORO7 CRYBB1 CTSS CXCL10 CXCL11 CXCL9 CXCR1 CXCR2 CXCR4 CXCR6 CYBA CYBB CYTH4 CYTIP DCSTAMP DNAJC5B DNASE2B DOCK2 DOCK3 DOK2 DOK3 DPEP2 DPEP3 EFHD2 EVI2A EVI2B FAM78A FCGBP FCGR1A FCGR3A FCGR3B FCN1 FCRL3 FCRL6 FERMT3 FGD2 FKBP15 FMNL1 FPR3 FTL FUT7 FYB1 GBP5 GLT1D1 GM2A GMIP GOLGA7B GPR132 GPR65 GPRIN3 GPSM3 GUSB HAMP HAVCR2 HCK HCST HORMAD1 HTATIP2 IFI30 IKZF1 IL10RA IL12RB1 IL18 IL1RN IL21R IL2RG INPP5D IRF5 ITGAD ITGAM ITGAX ITGB2 JAKMIP2 KBTBD8 KCNAB2 KCNJ1 KCNK13 KCNQ1 KIAA0930 KLHL6 KMO LACC1 LAPTM5 LCP1 LGALS9 LILRA1 LILRA2 LILRB1 LILRB4 LINGO3 LPXN LRRC25 LRRC4 LST1 LY86 LYL1 LYZ MAN2B1 MATK MCOLN1 MGAM MILR1 MMP8 MMP9 MNDA MPP1 MSR1 MYO1F MYO1G MYO7A MYO9B NAGA NCEH1 NCF2 NCF4 NCKAP1L NFAM1 NME8 NPL NRROS OLR1 OR10Q1 OSBPL3 OSCAR PAQR5 PARP15 PARP8 PARVG PF4 PGBD5 PIK3AP1 PIK3CG PIK3R5 PIK3R6 PLA2G7 PLB1 PLCB2 PLEK PLPP4 PPBP PRAM1 PRKCB PRSS36 PSTPIP1 PTCRA PTK2B PTPN22 PTPRC PTPRE PTPRO PYHIN1 RAB39A RASGRP4 RENBP RGS1 RGS18 RGS19 RIN3 RNASE6 RNF166 RUBCNL SASH3 SCIMP SCIN SEL1L3 SELL SELPLG SIGLEC11 SIGLEC16 SIRPB1 SLAMF6 SLAMF8 SLAMF9 SLC18B1 SLC37A2 SLC39A12 SLC43A2 SLC7A7 SNX20 SOWAHD SP140L SPI1 SPP1 SQSTM1 ST18 STK4 TASL TBXAS1 TCHH TFEC THEMIS2 TIPE2 TLR1 TLR6 TLR8 TM4SF19 TMC8 TMEM106A TMEM150B TMEM52B TNFSF8 TREM2 TREML1 TREML2 TRPM2 TTC7A TTYH3 TXK TYROBP VAV1 VENTX VMO1 VNN1 VNN2 WAS WDFY4 ZC3H12D ZNF804A

Column: CAS-116-3066-s010.xlsx-Breast_up-Breast_M_2
Genes (1677): ABCA5 ABCA7 ABCB10 ABCC1 ABCC4 ABCD4 ABCG1 ABHD14A-ACY1 ABHD2 ABL1 ABL2 ABLIM2 ABTB1 ACAD10 ACER2 ACKR1 ACOT11 ACSL4 ACSS1 ACTB ACTG1 ACTL10 ACTN4 ACTR2 ACTR3 ADAM23 ADAM9 ADAMTS1 ADAMTS13 ADAMTS18 ADAMTS4 ADAMTS9 ADAT2 ADCK2 ADD2 ADGRF3 ADGRL2 ADGRL3 ADGRL4 ADH1C ADH4 ADM ADM5 ADPRH AFAP1 AFDN AFG3L2 AGAP2 AGER AGFG1 AGO3 AGTPBP1 AHDC1 AHR AIDA AIRE AK3 ALDH1B1 ALG1L2 ALKBH3 ALKBH4 ALKBH6 ALPK1 AMER1 AMMECR1L AMOTL1 ANAPC5 ANGPT2 ANKHD1-EIF4EBP3 ANKIB1 ANKRD10 ANKRD12 ANKRD13C ANKRD16 ANKRD24 ANKRD34A ANKRD39 ANKRD52 ANO8 AP3B1 AP3S1 AP4E1 API5 AQP1 ARB2A ARCN1 ARFGEF1 ARHGAP15 ARHGAP24 ARHGAP29 ARHGAP42 ARHGEF10L ARHGEF12 ARHGEF2 ARIH2 ARK2N ARL10 ARL13B ARL5A ARMC1 ARPC5 ARPP19 ASNSD1 ATAD1 ATAD2B ATE1 ATF6B ATG12 ATG4A ATL3 ATP10D ATP11A ATP11B ATP11C ATP13A3 ATP6V1A ATP6V1B2 ATP6V1C1 ATP6V1E1 ATP8B3 ATPAF2 ATRIP ATXN7 AXIN2 AZIN1 B3GAT2 B3GNT5 BAALC BACH1 BAIAP3 BBS7 BBS9 BCAP29 BCL2L12 BCL2L13 BCL7C BCL9L BCS1L BECN1 BICD1 BICD2 BIRC2 BIRC6 BLOC1S6 BLTP3B BLZF1 BMAL2 BMPR2 BOD1L1 BOLA1 BORCS8-MEF2B BSCL2 BTBD1 BTBD10 BTBD7 C10orf143 C11orf68 C11orf96 C12orf76 C15orf40 C15orf62 C16orf46 C17orf67 C17orf75 C19orf67 C19orf73 C1GALT1 C1orf35 C1orf56 C21orf58 C22orf15 C2orf15 C2orf66 C2orf68 C2orf69 C2orf92 C5orf24 C6orf136 C6orf163 C6orf89 C8orf88 C9orf50 CA14 CA2 CAB39 CALD1 CALM3 CALML4 CAMK2D CAMK2G CAMSAP1 CAMSAP2 CAND1 CANT1 CAP1 CAPZA2 CARHSP1 CASC3 CASP3 CASP8 CAST CATSPER3 CBY1 CCAR1 CCDC102A CCDC117 CCDC136 CCDC25 CCDC43 CCDC50 CCDC85C CCDC93 CCDC9B CCER2 CCNT2 CCNY CCNYL1 CCPG1 CCRL2 CCS CD164 CD302 CD40 CD58 CDAN1 CDC27 CDC40 CDC42 CDC73 CDH13 CDK14 CDKN1A CDPF1 CDR2 CDV3 CEACAM19 CEBPG CEMIP2 CENPH CEP112 CERCAM CES3 CFAP58 CFAP65 CFAP69 CFAP73 CHAMP1 CHCHD1 CHCHD6 CHD4 CHD9 CHGA CHKA CHMP3 CHPF CHPT1 CHRAC1 CHST11 CHST15 CHSY3 CKAP5 CLCN2 CLCN5 CLCNKB CLDN14 CLDN23 CLIC1 CLIC4 CLIP1 CLN8 CLOCK CLTC CMIP CMPK1 CMTM1 CNOT1 CNPY2 CNPY4 CNST CNTLN CNTROB COA3 COA5 COA6 COL18A1 COMMD3 COMMD7 COP1 COPS7B COQ10B COQ6 COQ7 COQ8B COTL1 COX19 COX4I2 COX7A2L COXFA4L2 CPD CPLANE2 CPLX1 CPNE8 CPSF2 CPTP CRADD CREB5 CREBBP CRELD1 CRIM1 CRISPLD2 CRK CRKL CRTC3 CSDE1 CSGALNACT2 CSNK1G3 CSNK2A1 CTNNAL1 CUL2 CUL7 CUTA CWC27 CXCL8 CXCR5 CYB5B CYB5R4 CYP2D6 CYP2R1 CYP7A1 CYP7B1 CYRIA CYTH1 CYTL1 D2HGDH DAB1 DAB2 DALRD3 DAPK3 DARS1 DBF4B DCAF10 DCDC2B DCP1A DCUN1D4 DDIT4 DDX25 DDX3X DDX46 DDX6 DEGS1 DEK DENND4A DENND4C DENND5A DERL1 DESI2 DET1 DGCR6L DGKH DHCR24 DHDH DHRS1 DLC1 DLEC1 DLG1 DMAC2L DMAP1 DMP1 DNAAF8 DNAJB14 DNAJB2 DNAJB4 DNAJC17 DNAJC21 DNAJC27 DNAJC9 DNAL4 DNMT3B DOK4 DOK6 DPF2 DPH5 DPY19L1 DPY19L3 DPYD DPYSL2 DR1 DSTYK DUS4L DUSP6 DYNC1I2 DYNC1LI2 DYNC2I1 DYNLT3 DYNLT5 DYRK1B DZANK1 E2F3 EAF1 ECPAS ECSIT EDEM3 EDIL3 EEA1 EFCAB13 EFNB2 EFR3A EGFR EGLN1 EGLN3 EHD4 EHMT1 EID2B EIF2AK4 EIF3A EIF4G2 EIF4G3 EIF5A2 ELF4 ELK4 ELOA ELP4 EMP1 EMP2 ENGASE ENOX2 ENPEP ENPP4 ENTREP3 EP300 EPAS1 EPB41L1 EPB41L3 EPM2A EPS15 EPS8 ERFE ERGIC3 ERO1A ESD ETAA1 ETS1 ETV3 EXOC5 EXT1 FAM110D FAM114A2 FAM131A FAM135A FAM168B FAM177A1 FAM185A FAM20B FAM219A FAM229A FAM241A FAM50B FAM90A1 FAM91A1 FANCC FANCG FARS2 FASTKD3 FBF1 FBXL2 FBXO11 FBXO25 FBXO28 FBXO30 FBXO33 FBXO8 FBXW11 FBXW7 FCSK FDXR FERMT2 FES FEZ2 FFAR2 FFAR3 FGF11 FHIP2A FIBP FILIP1L FKBP1A FKBP1B FKBP1C FKTN FLI1 FLNA FLOT1 FLT1 FMO3 FN3KRP FNDC3B FNIP1 FNIP2 FOSL2 FOXH1 FOXJ2 FOXJ3 FREM2 FST FUZ FYTTD1 G2E3 GAB2 GABRA2 GALNS GAMT GAPVD1 GARRE1 GAS2L1 GATD3 GCFC2 GCK GCNT1 GDF9 GDI2 GDPGP1 GEMIN7 GFOD2 GFPT2 GGA2 GID4 GIPC1 GJA4 GJC2 GLE1 GLS GMFG GNA13 GNA14 GNA15 GNAI2 GNAI3 GNAQ GNB1 GNB4 GNG12 GNS GOLGA4 GOLGA5 GOLGA6L4 GOLGA8A GOLGA8B GOLGB1 GOLIM4 GPATCH3 GPATCH8 GPC1 GPER1 GPR107 GPR137 GPR142 GPR176 GPR4 GPR42 GPR63 GPR68 GPR85 GREB1L GRM2 GRPEL2 GSK3B GSTA4 GSTO1 GTF2A1L GTF2IRD2 GTF2IRD2B GTPBP2 GUCY1A2 GXYLT1 H1-2 H1-3 H1-4 H2AC11 H2AC18 H2AC19 H2AC20 H2AC6 H2AC7 H2AC8 H2BC11 H2BC12 H2BC12L H2BC18 H2BC21 H2BC5 H2BC9 H3C10 H3C14 H3C15 H3C4 H4C14 H4C15 H4C5 H4C8 H4C9 H6PD HAPSTR1 HAUS5 HAUS8 HBEGF HCFC1R1 HDAC11 HDGFL2 HDGFL3 HEATR5A HECTD1 HELZ HEMK1 HEY1 HFE HINFP HIPK1 HIPK2 HIPK3 HIRIP3 HIVEP1 HLA-G HLX HMGB1 HOOK3 HOXA9 HOXB2 HOXB9 HS3ST3A1 HSD11B1L HSF2 HTATSF1 HUS1 HUWE1 HYCC1 HYCC2 ICA1 ICE1 ICMT IDE IFITM1 IFITM2 IFITM3 IFNAR1 IFNGR1 IFNGR2 IFT20 IFT54 IGF2 IGFBP4 IGFBPL1 IGLON5 IKBIP IKZF2 IL13RA1 IL1R1 IL32 IL3RA IL6ST ILK IMMP1L ING4 INPP5F INTS6 INTS7 INTS9 IP6K2 IPMK IPO11 IPO5 IPO8 IQCC IQCJ-SCHIP1 IRAK2 IRAK4 IRF2BP1 IRGQ ITCH ITFG2 ITGA1 ITGA5 ITGAV ITGB1 ITGB3 ITPKB ITPRIPL2 JAK1 JMJD7 JOSD1 KANK4 KANSL2 KANSL3 KAT6A KBTBD2 KCMF1 KCNE4 KCNQ3 KCNS2 KCTD10 KCTD20 KDM5A KDSR KIAA0319L KIAA1586 KIF19 KIF2A KIF5B KIF9 KIRREL1 KLC4 KLF11 KLF3 KLHDC10 KLHDC3 KLHL36 KLHL5 KLHL8 KLKB1 KMT5C KPNA3 KPNA4 KPNB1 KRIT1 KTN1 KYAT3 KYNU LANCL3 LAP3 LARP1 LARP6 LATS2 LBR LCOR LCORL LDB2 LENG8 LEO1 LGALS7 LGALSL LIMS1 LIN7B LIN7C LMAN2L LMBR1 LMBRD1 LMLN LMTK2 LONRF3 LPGAT1 LRCH1 LRCH2 LRMDA LRPPRC LRRC32 LRRC3B LRRC43 LRRC46 LRRC70 LRRC75A LRRC8C LRRFIP1 LRRFIP2 LSM14A LSM2 LTN1 LUZP1 LYRM4 LYSMD2 LYSMD3 MACO1 MACROD1 MACROH2A1 MADD MAFK MAGIX MALL MAMSTR MAN1A2 MAN2A1 MAP2K1 MAP2K5 MAP3K5 MAP4K3 MAPK1 MAPK7 MAPK9 MAPKAPK3 MAPRE1 MARCHF3 MAST4 MBNL2 MBNL3 MBTPS2 MCM9 MCTP1 MDM4 MEAK7 MED1 MED11 MED13 MED14 MED7 MEDAG MEF2A MEF2C MEF2D MEN1 METAP1D METTL26 METTL9 MFAP3 MGAT2 MGAT5B MIA3 MICAL2 MID2 MIDEAS MIEF2 MIER1 MINK1 MKRN2 MKS1 MLKL MLXIP MMACHC MMADHC MMGT1 MMS19 MOB1A MOB4 MON2 MORF4L1 MOSMO MOSPD3 MOV10 MPI MPND MPRIP MPZL2 MRI1 MRM1 MRM2 MRNIP MROH7 MRPL11 MRPL43 MRPL48 MRPL51 MRPL57 MRPL9 MRPS9 MRTFB MSL1 MSL3B MSN MSRB3 MST1 MTCL3 MTDH MTERF2 MTERF4 MTF1 MTFR1L MTHFSD MTMR12 MTMR2 MTMR3 MTMR6 MTMR8 MTPN MTR MYADM MYCT1 MYD88 MYH7B MYH9 MYL12A MYL6B MYL9 MYLIP MYO1B MYO1D MYOZ3 MZF1 N4BP1 NAA30 NAAA NAIF1 NANOS3 NAPSA NCKAP1 NCOA7 NCOR1 NCR3LG1 NDEL1 NDNF NDRG3 NECAB1 NEK9 NEMF NFIB NFS1 NFYC NGF NHLRC1 NIF3L1 NIPA1 NKIRAS2 NLGN1 NME9 NMRAL1 NOCT NOL4L NOL9 NOSTRIN NPRL2 NR2C2 NRAS NRCAM NRL NRM NRP1 NRP2 NRSN2 NSMAF NSMCE1 NSRP1 NT5M NTN5 NUDT2 NUDT3 NUP50 NUTM2G NXF1 NXPE3 OARD1 OCRL OGFOD2 OLFM1 OPRL1 OR1E1 OSBPL10 OSBPL7 OSBPL8 OSGEP OSGIN2 OSTF1 OSTM1 OXSR1 P2RY6 P2RY8 P4HA2 PABPC4 PAFAH1B2 PAFAH2 PAG1 PAGR1 PAK2 PALLD PALM2AKAP2 PAPOLA PAPPA PAQR3 PARN PARP16 PARS2 PBRM1 PBX2 PCDH17 PCGF2 PCGF5 PCGF6 PCNP PCNX1 PCSK1 PCYOX1L PDCD6IP PDCL PDE10A PDE4D PDE5A PDE6D PDIA5 PDZD8 PEA15 PGAP1 PGM2L1 PGRMC2 PHACTR2 PHC3 PHF2 PHF20L1 PHF21A PHLDA2 PHYHIP PICALM PIGB PIGC PIGO PIGV PIK3C2A PIK3CA PIKFYVE PIN4 PINLYP PIP4K2A PITPNM2 PKP4 PLA1A PLAUR PLD2 PLEKHA1 PLEKHF1 PLEKHG1 PLEKHG2 PLEKHG5 PLEKHH3 PLEKHO1 PLPP1 PLPP3 PLS3 PLSCR4 PLXDC2 PMF1-BGLAP PMPCB PMVK PNP PNPLA6 POFUT4 POLA1 POLA2 POLB POLD3 POLG2 POLL POLR3K POMGNT2 POPDC1 PPARA PPFIA3 PPFIBP1 PPIG PPOX PPP1CC PPP1R12A PPP2R3B PPP2R3C PPP2R5C PPP3CC PPP3R1 PPP4R2 PPP4R3B PPP6C PRDM4 PRKAA1 PRKAR1A PRKAR2A PRKD3 PRKG1 PROCR PROZ PRR3 PRRG1 PRRT3 PRSS21 PRSS23 PRXL2C PSEN1 PSMC3IP PSME3IP1 PSRC1 PTBP3 PTCH1 PTCHD3 PTMS PTP4A2 PTPN11 PTPN12 PTPRA PTRHD1 PUS3 PVR PWP2 PWWP2B PXDC1 PXK QPCTL QRFP RAB11A RAB12 RAB22A RAB2B RAB31 RAB32 RAB33B RAB3C RAB3GAP2 RAB5A RAB6A RAB8B RABGEF1 RABIF RABL2A RABL2B RAC1 RAD23B RALB RAMP3 RANBP9 RAP1A RAP1B RAPGEF5 RARG RASA4 RASA4B RASGRF2 RASSF8 RB1 RB1CC1 RBM33 RBM4B RBMS1 RBMS3 RBP5 RBP7 RC3H1 RC3H2 RCCD1 RCN1 RDX RECQL RECQL5 REEP3 REL RELL2 RELT RERE REV1 REV3L RFC3 RGPD3 RGPD8 RHBDL1 RHOA RHOC RHOD RHOF RIMKLB RIN1 RIOX2 RIPK1 RITA1 RMND5A RNASEH1 RNASEH2A RNF11 RNF112 RNF13 RNF139 RNF167 RNF182 RNF208 RNF217 RNF6 RO60 RP2 RPA2 RPAIN RPL39L RPP14 RPP25L RPRM RPS6KB1 RPS6KC1 RPUSD3 RRAS2 RRM1 RRM2B RRN3 RSPH9 RSPO3 RTN4IP1 RTN4R RUBCN RUMY4 RUSC1 RWDD1 RWDD3 RWDD4 RYK S1PR2 S1PR3 SAMD4A SAMD4B SAMD8 SAP30L SARM1 SATB2 SBF2 SBNO1 SCAF11 SCAMP5 SCFD1 SCHIP1 SCLT1 SCN4B SCNN1D SCYL2 SDC2 SDCBP SEC22A SECISBP2L SEL1L SELENOH SELP SEMA6B SEMA7A SEPTIN10 SEPTIN4 SEPTIN7 SERPINB8 SERPINE1 SERTM2 SESN2 SESTD1 SETBP1 SETD3 SETD4 SETD6 SETX SGIP1 SGMS1 SGPP1 SGTB SH2D4B SH3BP5 SH3GLB1 SH3TC1 SHISA5 SHKBP1 SHOC2 SIKE1 SIPA1L2 SIRT3 SIX5 SKAP2 SKIL SLAIN2 SLC10A7 SLC16A1 SLC16A3 SLC1A1 SLC25A13 SLC25A24 SLC25A42 SLC2A11 SLC2A13 SLC30A6 SLC30A9 SLC31A2 SLC35B2 SLC35D1 SLC35E3 SLC35F5 SLC35G2 SLC36A4 SLC37A3 SLC38A9 SLC41A2 SLC49A3 SLC49A4 SLC4A2 SLC5A2 SLC6A16 SLC6A3 SLC8A1 SLC8A2 SLC9A5 SLCO3A1 SLITRK2 SLK SLTM SLX4 SMAD2 SMAP1 SMARCD3 SMG1 SMIM29 SMURF1 SMURF2 SNAP47 SNRK SNRNP25 SNRNP35 SNRNP70 SNX13 SNX19 SNX3 SNX30 SNX4 SNX9 SOAT1 SOCS4 SON SOS2 SP1 SP2 SPAG9 SPAST SPATA22 SPCS3 SPEN SPIN3 SPIRE2 SPNS3 SPPL2A SPRED1 SPRED2 SPRTN SPTLC2 SQOR SRBD1 SREK1IP1 SRF SRGAP1 SRPK2 SRPX SSH1 SSTR2 ST3GAL1 ST8SIA4 STAM STARD3NL STARD4 STARD5 STAT1 STAT6 STEAP1 STEAP2 STK38L STOM STON1 STON1-GTF2A1L STRN3 STX12 STX1B STX2 STYX STYXL1 SUGP1 SUMO4 SV2B SWI5 SYCE2 SYNJ1 TAB1 TACR1 TADA3 TAF1 TAF13 TAF1B TAF2 TAF5L TAGLN2 TAOK1 TARBP2 TARS2 TARS3 TAS1R3 TAX1BP1 TBC1D17 TBC1D20 TBC1D23 TBC1D24 TBC1D2B TBCC TBK1 TBL1X TCF19 TCF21 TCF4 TCHP TDG TDRD10 TEAD2 TEAD4 TEDC2 TENT4A TET1 TEX22 TFAP4 TFDP2 TGFBR1 TGFBR2 TGFBR3 TGFBR3L TGM2 TGOLN2 THBD THEM6 THOC2 THOC3 THRA THRAP3 THSD7A THUMPD1 TIMELESS TIPRL TLCD4 TLL1 TLR4 TMCO4 TMED4 TMED5 TMEM131 TMEM141 TMEM161A TMEM187 TMEM205 TMEM219 TMEM233 TMEM234 TMEM242 TMEM255B TMEM38B TMEM42 TMEM43 TMEM45A TMEM47 TMEM74B TMOD3 TMUB2 TMX1 TMX3 TNFAIP1 TNFAIP3 TNFRSF10B TNFRSF10C TNFRSF10D TNFRSF11A TNFRSF11B TNFRSF1B TNFRSF25 TNFRSF6B TNFSF15 TNPO1 TNPO3 TOMM70 TOR1AIP2 TP53I11 TPK1 TPM1 TPM3 TPM4 TPR TRAF6 TRAK2 TRAPPC11 TRIB2 TRIM25 TRIM44 TRIM46 TRIM66 TRIM9 TRIO TRIP12 TRIP4 TRIP6 TRMO TRPC3 TRPC4 TSC22D2 TSEN34 TSHZ1 TSLIG3C TSNAX TSNAXIP1 TSPAN10 TSPAN6 TSSK3 TTC17 TTC34 TTC7B TTLL5 TUBA1A TUBB2B TULP1 TWF1 U2SURP UBA2 UBE2H UBE2W UBE3C UBLCP1 UBN2 UBQLN1 UBR1 UBR3 UBXN2A UBXN7 UCHL5 UEVLD ULBP1 ULBP2 UNC119 UNC5B UNK UNKL UPP1 UPRT UQCC2 USF3 USO1 USP12 USP15 USP16 USP24 USP25 USP3 USP34 USP38 USP45 USP47 USP8 USP9X USPL1 UTS2R UVRAG VAMP1 VAMP4 VAMP7 VASP VCAN VCF1 VCL VCPIP1 VEGFA VIRMA VPS13B VPS26B VPS26C VPS35 VPS4B VPS54 VRK2 VTA1 WARS1 WBP1 WBP4 WDFY1 WDR1 WDR26 WDR37 WDR7 WDR82 WDR83OS WHAMM WIPF1 WNK1 WWC2 WWP1 XAGE3 XIAP XPO4 XPR1 XYLB XYLT1 XYLT2 YAE1 YAF2 YAP1 YBEY YES1 YIPF2 YIPF5 YLPM1 YPEL3 YWHAB YWHAH YWHAZ YY1 ZACN ZBTB20 ZBTB34 ZBTB45 ZBTB48 ZBTB7B ZC3H11A ZC3H13 ZC3HAV1 ZC3HAV1L ZC4H2 ZCCHC2 ZCCHC7 ZFAND1 ZFAND6 ZFP41 ZFP91 ZFR ZFX ZFYVE16 ZFYVE27 ZHX1 ZIK1 ZMIZ1 ZMPSTE24 ZMYND11 ZNF133 ZNF154 ZNF157 ZNF169 ZNF197 ZNF205 ZNF212 ZNF221 ZNF226 ZNF229 ZNF233 ZNF254 ZNF256 ZNF264 ZNF267 ZNF281 ZNF282 ZNF304 ZNF311 ZNF334 ZNF345 ZNF354B ZNF354C ZNF367 ZNF385C ZNF385D ZNF408 ZNF418 ZNF419 ZNF425 ZNF44 ZNF444 ZNF451 ZNF460 ZNF484 ZNF490 ZNF500 ZNF517 ZNF530 ZNF548 ZNF563 ZNF599 ZNF606 ZNF621 ZNF638 ZNF639 ZNF654 ZNF660 ZNF665 ZNF671 ZNF699 ZNF76 ZNF763 ZNF764 ZNF770 ZNF776 ZNF783 ZNF784 ZNF785 ZNF790 ZNF805 ZNF808 ZNF821 ZNF839 ZNF843 ZNF850 ZNFX1 ZP3 ZSWIM6 ZSWIM7 ZUP1
